Paper: PMC7131892 (part 27 of 222)
Gene lists read by software from the paper's tables and supplementary files (Rummagene). Names were converted to human gene symbols, whatever the organism studied; row order is not kept.

Column: NIHMS1554664-supplement-Sup_DataSet_5.xlsx-GO_MDD-Unnamed_67
Caption: top of the list by performing an incremental enrichment analysis (Methods, see Supplementary Data 4–**5**)  Supplementary Data 5 Gene ontologies of brain disorder risk genes based on cMAGMA
Genes (72): AAAS, ABCC4, ACOX1, ACVR1C, ADRA1A, ADSL, ALDH1A1, ANXA4, APC, ARL6, ASB10, AURKB, BCL11B, BLOC1S2, BLVRB, BTG1, CALM3, CD226, CEACAM1, CEP131, CEP135, CHD6, CHP1, CISD1, CLN6, COL6A1, CXCL8, DHRS2, DNASE1L3, DUSP29, DYNC1LI2, EIF4A3, EIF4EBP2, ERLIN2, FBXO6, FES, GPX1, GSK3B, IL15, INPP5B, KCNC4, KLHL2, KRI1, LEPROT, LIFR, MAP1S, MMUT, NCOA2, NLRP12, OTX2, PIWIL2, PPARG, PPP1R3D, PRKCA, PRKD2, PTF1A, RIMS3, RNF180, RPS7, SCN1A, SCN3B, SHTN1, SLC4A10, SMARCC1, STAU1, STRA6, TGFA, TRRAP, USP53, VPS29, WNT2, ZDHHC17

Column: NIHMS1554664-supplement-Sup_DataSet_5.xlsx-GO_MDD-Unnamed_68
Caption: top of the list by performing an incremental enrichment analysis (Methods, see Supplementary Data 4–**5**)  Supplementary Data 5 Gene ontologies of brain disorder risk genes based on cMAGMA
Genes (70): ABTB3, ACSL3, AGTR1, ANK2, ARHGDIA, AVPR1A, BMAL1, BORCS6, BRD4, CBX5, CDH12, CENPS, CHIT1, CHMP4A, CNOT1, CTNNB1, DCTN2, EIF3M, ENDOV, EPHA2, EPHB1, FBXW7, FIS1, FOXP2, GRB7, GSTP1, GTPBP3, HECTD2, HNF4G, HNRNPH1, INSIG2, IST1, ITGB8, KCNQ4, KIF12, LDLR, LIPE, LRRK2, MFN2, MTDH, MTFP1, MYO1C, NOTCH2, NPAS2, NPY5R, OMA1, PCBP4, PCK2, PEX13, PFKFB2, PLA2G1B, PLA2G4B, PLXNA1, PTGES2, PTPN1, PTPRT, PYROXD1, RAB11FIP5, RAB35, RGS4, RHO, RPS26, SIGLEC10, SKA2, SVIP, SYNE1, TAX1BP1, UHRF2, USP3, WNT5A

Column: NIHMS1554664-supplement-Sup_DataSet_5.xlsx-GO_MDD-Unnamed_69
Caption: top of the list by performing an incremental enrichment analysis (Methods, see Supplementary Data 4–**5**)  Supplementary Data 5 Gene ontologies of brain disorder risk genes based on cMAGMA
Genes (70): APOE, APP, BCL10, BGLAP, CEP350, CHIA, CHRNB4, CKAP5, COL16A1, CTH, CTNND1, CXCL8, DCTN3, DLG4, DMAP1, DNM2, DUSP10, EFNA5, EIF4E, FBXO10, FBXO4, FEZF1, GRHL1, GRIN2B, HES1, HNF1A, HTT, IDI2, KCNG4, KCNJ8, KIF5A, KLHL5, KLKB1, KMT2A, LAT, MAIP1, MARCHF8, MC4R, MED1, MIMS2, MYH8, NOD1, NPTN, NSUN5, OSR1, PABPC4, PAK1, PARD3, PEX5L, PIK3CD, PIWIL1, PMVK, POPDC1, PRORP, PTN, PTPN1, PUS1, RPL10A, RPL13A, SIAH3, SLC26A1, SMARCC1, SOX4, SPIDR, SPIRE2, TCAF1, TMED3, TMEM38B, WWP2, ZNF750

Column: NIHMS1554664-supplement-Sup_DataSet_5.xlsx-GO_MDD-Unnamed_70
Caption: top of the list by performing an incremental enrichment analysis (Methods, see Supplementary Data 4–**5**)  Supplementary Data 5 Gene ontologies of brain disorder risk genes based on cMAGMA
Genes (67): ACTA1, AKAP7, APOC1, B2M, BRD4, BTRC, BUD31, C3AR1, CARD16, CBX6, CDK4, CEP97, CFAP418, CLSTN2, CORIN, COX18, CWC27, DTL, ELOC, FGFBP3, FLOT2, GIGYF2, GPER1, GPR17, HNRNPC, HOXA5, HSP90AA1, HSPA8, ID2, IL1B, JPH2, KCNAB1, KLC4, KLHL14, LDB3, LDHA, LIN7C, LRSAM1, MAS1, METTL14, MSTO1, MTG2, MTNR1A, MYH10, MYO1G, NR1D2, NUP62, PHB1, PHLDB2, PKD2, PLEKHM1, PRKDC, QRSL1, RAB10, RGPD4, RMND5A, ROCK2, RPL23, RPS29, SIRT1, SNX4, STYX, SYMPK, TKT, TNP2, VIPR1, ZBTB17

Column: NIHMS1554664-supplement-Sup_DataSet_5.xlsx-GO_MDD-Unnamed_71
Caption: top of the list by performing an incremental enrichment analysis (Methods, see Supplementary Data 4–**5**)  Supplementary Data 5 Gene ontologies of brain disorder risk genes based on cMAGMA
Genes (65): ABL1, ACLY, AGO3, AKR1B1, ANAPC15, AOAH, AP1G1, ATF2, ATF6, BTRC, C3AR1, CACNA1C, CAMK2D, CCL11, CEP63, DAZL, EEF1A1, EEF1G, EIF4EBP2, ESAM, FAM20C, FAT3, FKBP1B, FOXA2, HERC4, HEY2, IDH3B, INPP5F, KCNIP2, KIF23, KIF3A, KIF4B, LARS1, LGR4, LRRC39, LYN, MFHAS1, MYBPH, MYCN, NPM1, NPR1, NUSAP1, PEX2, PIKFYVE, PRDM15, PROP1, PTPRC, RBM11, RHBG, RHOT1, RPIA, RPS28, SCN1A, SFRP2, STMN3, TAF6, TCAF2, THRA, TRIM44, TSPAN12, UNC5D, YWHAZ, ZAP70, ZBTB14, ZFAND2B

Column: NIHMS1554664-supplement-Sup_DataSet_5.xlsx-GO_MDD-Unnamed_72
Caption: top of the list by performing an incremental enrichment analysis (Methods, see Supplementary Data 4–**5**)  Supplementary Data 5 Gene ontologies of brain disorder risk genes based on cMAGMA
Genes (62): ACVR1, ADARB2, AGO1, ALDOB, AMFR, ANK3, APOBEC3F, ARL2, ATP5F1C, C1QB, CALD1, CCL19, CDKN2A, CELF1, CER1, CHRM3, CHRNA5, CLOCK, DEPP1, EGR3, EIF4A2, EZH2, FBXO22, FFAR1, GABRB3, HAUS2, HSPB1, HSPH1, IL12RB2, INPP5B, JUN, KCND3, KCNIP2, KCNJ5, KIF23, KIF24, MILR1, MPP7, MRPS31, MTX2, MYH11, NOX4, NR1D1, NR5A1, NRG1, PDCD4, PGM5, PSPH, RANBP1, RARA, RERE, RET, RGS2, SFMBT2, SLC26A7, STAM2, STARD3, THUMPD3, TMED10, TNRC18, UBE3B, UBE4A

Column: NIHMS1554664-supplement-Sup_DataSet_5.xlsx-GO_MDD-Unnamed_73
Caption: top of the list by performing an incremental enrichment analysis (Methods, see Supplementary Data 4–**5**)  Supplementary Data 5 Gene ontologies of brain disorder risk genes based on cMAGMA
Genes (62): ADA2, ANK3, ANKRD1, ARL2BP, ATP6V0D2, AUTS2, BAG3, C1QA, CARD18, CEP78, CHRNB1, CNIH2, CRB2, CREB1, CTSL, DSTYK, DYNC2LI1, EIF5B, FBXO4, GPX1, GRIA2, GSK3B, HOXD10, ITGB6, KCNJ2, KCTD10, KDM6B, KHK, MAP2K1, MCRS1, MDP1, MMP2, MOAP1, MSC, MYBPC3, NR0B2, NR1D1, NRXN1, OBSL1, OTUB1, OTULIN, P2RX6, PDIA4, POLR1E, PRDM14, PRNP, PTMA, PWP1, RAB8B, RIGI, ROBO1, RPS3, SAA1, SERP1, SERPINE1, SMARCA4, SNX17, TMEM216, TRIM54, UBE2J2, UBXN2B, VPS13C

Column: NIHMS1554664-supplement-Sup_DataSet_5.xlsx-GO_MDD-Unnamed_74
Caption: top of the list by performing an incremental enrichment analysis (Methods, see Supplementary Data 4–**5**)  Supplementary Data 5 Gene ontologies of brain disorder risk genes based on cMAGMA
Genes (60): ACOT7, AJUBA, ATM, AVIL, BCAN, BCL2L2, BCL2L2-PABPN1, CDKN1B, CHMP3, CLTB, CLU, CXCR2, CYLD, DRD2, EIF4A1, EIF4E, ELAVL4, ENPP3, ESR2, FBF1, FOXP2, FSHR, GATA2, GNAS, H4C16, HAP1, HOMER1, HSD17B7, IL20RB, IMP4, ITGA4, KCNA5, KCNJ5, KCNK17, KIF11, LONP1, LSS, MAGI1, MARF1, MEOX2, MLYCD, PAQR8, PGAM5, POLR2A, PSMC2, RBM14, RTCB, SDC4, SLC41A1, SMAGP, SORD, SUFU, TBX3, TBX6, TRIM32, TRIM36, TRIM54, UBE2V2, VAX1, YWHAB

Column: NIHMS1554664-supplement-Sup_DataSet_5.xlsx-GO_MDD-Unnamed_75
Caption: top of the list by performing an incremental enrichment analysis (Methods, see Supplementary Data 4–**5**)  Supplementary Data 5 Gene ontologies of brain disorder risk genes based on cMAGMA
Genes (59): A2M, ACTR1A, AHI1, AHNAK, AKAP9, ALMS1, ALOX15, ARID3B, ARL3, ATP5MG, BAZ1A, C5, CAND1, CCL13, CDH2, CHEK1, CIRBP, CSF3, DRD3, DYNC1H1, EIF4E3, EPHB2, FOXA1, FRMD4A, GSTP1, HERPUD2, HMGA2, INSR, LEPR, LONRF2, LSM4, LTO1, MAN2C1, MPG, NEDD8-MDP1, NR4A3, P2RX7, P2RY6, PEX11A, PGM5, PTK2B, RABGEF1, RAN, RMND5A, SEC24C, SPTA1, SSRP1, SUN2, SUPT4H1, TCAP, TEX10, TOMM40, TP53, TRPC4, TRPM4, UBXN1, VILL, ZFP36L1, ZFP36L2

Column: NIHMS1554664-supplement-Sup_DataSet_5.xlsx-GO_MDD-Unnamed_76
Caption: top of the list by performing an incremental enrichment analysis (Methods, see Supplementary Data 4–**5**)  Supplementary Data 5 Gene ontologies of brain disorder risk genes based on cMAGMA
Genes (57): ACTN4, ALDH6A1, ANO1, ATP5PD, BANK1, C8G, CAMK1D, CDK5RAP3, CECR2, CHRNA2, CLRN1, CNGA4, CR2, CYP7B1, DCTN1, EIF5A2, FBXL18, FGF3, GHRL, HABP4, HDAC5, HEY2, ITGB1, KCNMA1, KIF11, KIF20B, LCP1, MAPRE3, MARVELD2, MFF, MTA1, MTA2, MYH2, NCOR1, NME4, NUMB, OBSCN, OPTN, PACS1, PCDH15, PCDHB1, PHC1, PRKAA1, PUS10, RAB29, RANGAP1, RNF34, RPL35, RPLP0, RTN4IP1, RXFP1, RXRG, SRA1, SYVN1, TAOK2, TOP1, ZDHHC13

Column: NIHMS1554664-supplement-Sup_DataSet_5.xlsx-GO_MDD-Unnamed_77
Caption: top of the list by performing an incremental enrichment analysis (Methods, see Supplementary Data 4–**5**)  Supplementary Data 5 Gene ontologies of brain disorder risk genes based on cMAGMA
Genes (58): AGXT, ANGPTL3, ANKZF1, ASS1, BAG3, C2CD2L, CD19, CDK5, CENPW, CHRNB4, CPNE3, CXADR, DBNL, DHRS2, DPP10, EARS2, EXT2, FAT4, FLI1, FLNC, GAB1, GFM2, HMGA2, HPGDS, HVCN1, KIF20B, KLHDC3, L1TD1, LARP1, LATS1, LETM1, MCFD2, MED13, MSX2, NR0B2, NR1I3, PDE4B, PDLIM3, PFKL, PSMB4, PTPRM, PXN, RAB14, RARG, RITA1, RNF20, RNF8, RUVBL2, SLC38A2, SLCO1B1, SPART, SSB, SYNE1, TCTN1, TMPRSS3, TNKS, UPB1, VEZF1

Column: NIHMS1554664-supplement-Sup_DataSet_5.xlsx-GO_MDD-Unnamed_78
Caption: top of the list by performing an incremental enrichment analysis (Methods, see Supplementary Data 4–**5**)  Supplementary Data 5 Gene ontologies of brain disorder risk genes based on cMAGMA
Genes (56): ARNT, ATP5ME, BBS9, C5AR2, CABP4, CEP43, CPAP, CPN2, CTSV, DENND1A, DIPK2A, DNAJA3, DSC2, DSG4, EEF2, EMX1, ERG28, ERMN, ESRRA, FBXO9, GNPDA2, GTPBP1, HDAC5, HHEX, ITPR2, JAM2, KIF21A, LIN28A, MC5R, MIXL1, NLRX1, NOX4, NRP2, OTX2, PER2, PIP5K1C, PLAAT3, POU4F1, PPARG, PRG3, PRODH, RAPGEF2, RNF26, RORC, RYBP, SLC9A1, SLC9C2, SPRED2, SSR1, SYNE1, TBCD, TMOD2, TRIB3, TTN, UBE2L6, WDR12

Column: NIHMS1554664-supplement-Sup_DataSet_5.xlsx-GO_MDD-Unnamed_79
Caption: top of the list by performing an incremental enrichment analysis (Methods, see Supplementary Data 4–**5**)  Supplementary Data 5 Gene ontologies of brain disorder risk genes based on cMAGMA
Genes (57): ANAPC10, ANXA1, ARL4A, ATP1A1, AURKA, BACH2, BCKDK, BIN1, BMAL1, C5AR1, CADM2, CALR, CHMP4B, CLDN17, COPG1, CSNK1E, DAG1, F2, FBXO32, FZD7, GFRA2, GTPBP1, HDAC2, HMGCS2, HMOX1, HSPA2, HTATIP2, ICAM1, INTS14, KATNB1, KCNJ2, KCTD1, KIT, LSM14A, MALSU1, MRPL58, NAXE, NFKB1, NKX2-1, NLRP3, NR1I2, NUMA1, OLFM3, P2RX4, PALLD, PKLR, PRUNE1, PXMP2, RAD17, RAF1, RNF20, RNF213, TRIM21, TRIM71, VPS4B, YES1, YWHAG

Column: NIHMS1554664-supplement-Sup_DataSet_5.xlsx-GO_MDD-Unnamed_80
Caption: top of the list by performing an incremental enrichment analysis (Methods, see Supplementary Data 4–**5**)  Supplementary Data 5 Gene ontologies of brain disorder risk genes based on cMAGMA
Genes (54): ABCG2, ACOT4, ADORA1, AMFR, APOBEC3H, ARL1, AUTS2, BDP1, C1S, CACNA1D, CLDN8, COPB2, CST3, DECR1, DHX30, DSCAML1, DUSP2, EGR2, FBXL4, GALM, GFM1, GUCY2D, HAUS5, HMOX1, HNF1A, HSPA4, IGF2BP1, ITGA1, KCNK17, KIF2C, MAP7, MTNR1B, MYH15, MYOD1, NAE1, NPAS4, OSBPL8, OXTR, PELI3, PGAM2, PKD1L1, PPA2, PTTG1, RIMS2, SASH1, SDF2L1, SHOX2, SPIB, TBR1, TIPE2, TMOD1, TPX2, WFS1, YAP1

Column: NIHMS1554664-supplement-Sup_DataSet_5.xlsx-GO_MDD-Unnamed_81
Caption: top of the list by performing an incremental enrichment analysis (Methods, see Supplementary Data 4–**5**)  Supplementary Data 5 Gene ontologies of brain disorder risk genes based on cMAGMA
Genes (52): ABHD10, ADORA1, APOBEC3H, ARIH2, ARPC5L, ATF4, BLTP1, BTG2, CDH4, CKLF, CLDN12, CLOCK, CSRP3, CUL9, DAB2IP, DYNC1LI1, ELK4, GALR2, GRIA2, GSR, IMPDH2, ITGA5, MAP2K1, MAVS, MDFIC, MFN1, NR2F1, NR4A1, PCNT, PGM2L1, POLR2K, PPARGC1A, PROS1, RPL3, SCN4B, SCN7A, SLC22A7, SLC26A3, SLC9B1, SNCA, SORL1, SPART, SPPL2C, TCEA2, TMEM175, TMEM67, TRIM5, TRIM63, UBE2J2, VAPA, VPS26A, YARS2

Column: NIHMS1554664-supplement-Sup_DataSet_5.xlsx-GO_MDD-Unnamed_82
Caption: top of the list by performing an incremental enrichment analysis (Methods, see Supplementary Data 4–**5**)  Supplementary Data 5 Gene ontologies of brain disorder risk genes based on cMAGMA
Genes (52): ALDH1A3, ANKRD23, ARRB1, ASCL1, BIN1, CDC6, CDH5, CHRNA2, DNAJB9, EIF1, F11R, FDX1, FFAR3, GATA4, GRINA, GRSF1, HNF1A, IDNK, KCNA5, KCNC1, KPNA3, LRP5, LRR1, MAPKAPK5, METTL8, MYO10, NAIF1, NOTCH1, NR2E1, PSMC3, PXT1, RNF41, RPL3, RSAD2, RWDD1, S100A1, SARS2, SHMT1, SIX3, SKP1, SLC4A2, STX16, SYVN1, TAL1, TAOK1, TARBP2, TLN1, TNRC6B, TTBK1, ZC3H12A, ZDHHC17, ZEB2

Column: NIHMS1554664-supplement-Sup_DataSet_5.xlsx-GO_MDD-Unnamed_83
Caption: top of the list by performing an incremental enrichment analysis (Methods, see Supplementary Data 4–**5**)  Supplementary Data 5 Gene ontologies of brain disorder risk genes based on cMAGMA
Genes (52): ABTB2, ACTN4, ACVR2A, ACVRL1, AMIGO1, ATIC, ATP1A1, AVPR1A, BCL2L1, BTBD2, CDH5, CH25H, CHAC1, CLCA2, CLDN14, CRBN, DYNAP, EIF1AD, FOXF2, GAS2, GCN1, GLUL, HAUS6, HIF1A, KCNA5, LPIN1, LRRN2, MAPK3, MDFI, MRNIP, MYO7A, NABP2, NFIA, NRBF2, PIPOX, PPA2, PRKCD, RAB17, RPUSD4, SLC18A3, SMOC2, SORBS1, SYNC, TAL1, TIMM44, TKFC, TNRC6B, TSC1, UBOX5, WNT1, ZP3, ZYG11B

Column: NIHMS1554664-supplement-Sup_DataSet_5.xlsx-GO_MDD-Unnamed_84
Caption: top of the list by performing an incremental enrichment analysis (Methods, see Supplementary Data 4–**5**)  Supplementary Data 5 Gene ontologies of brain disorder risk genes based on cMAGMA
Genes (52): ACTR2, ALDOA, AP2A1, AP5S1, BBS2, BLK, BMAL1, BTRC, CACNG6, CD55, CHRNG, CTSK, CYP11A1, DBF4B, DICER1, DNAI4, EIF3F, EML3, HIF1A, IHH, JAML, KLHL21, KNDC1, METTL3, MRPL4, MTTP, NEXN, NPY5R, NUTF2, PBRM1, PER1, POMT1, PPP3CA, PRKN, PTGR3, PXN, RAMP3, RNF113B, RNF7, SCNN1G, SEMA7A, SIX3, SLC8A1, SRF, TAF5, TIGIT, TOMM20, TREM2, TRUB1, USP30, VANGL2, VEGFA

Column: NIHMS1554664-supplement-Sup_DataSet_5.xlsx-GO_MDD-Unnamed_85
Caption: top of the list by performing an incremental enrichment analysis (Methods, see Supplementary Data 4–**5**)  Supplementary Data 5 Gene ontologies of brain disorder risk genes based on cMAGMA
Genes (51): ABTB1, ARRB2, BAG5, C5AR1, CA7, CADM1, CCN3, CDC5L, CNP, CNTFR, DAP, DAPK3, DICER1, EIF2S1, EIF4E1B, ETFB, F12, FEZ1, GPER1, HRC, IL22RA2, KCNE1, KIF5A, LAMB2, MBTPS1, MED1, MYPN, NAB1, NR3C2, NUP93, OSR1, PARN, PEBP1, PEX5, PFKM, PIANP, PLXDC1, RASSF9, RPUSD2, SCN5A, SEMA5A, SNX6, TGFBR2, TOPBP1, TRPM4, UBE2L3, UGT2B28, URAD, XIRP2, ZC3H14, ZSWIM2

Column: NIHMS1554664-supplement-Sup_DataSet_5.xlsx-GO_MDD-Unnamed_86
Caption: top of the list by performing an incremental enrichment analysis (Methods, see Supplementary Data 4–**5**)  Supplementary Data 5 Gene ontologies of brain disorder risk genes based on cMAGMA
Genes (52): ALDOA, ANO1, APBB1, ARRB1, ATP5MC2, BBS4, BCAT2, BMP10, BMP2, CACNA1A, CCNK, CHMP4C, CLASP2, CR1L, DAG1, ENC1, FBXO41, FUT6, FZD5, GPER1, GSTK1, HAND1, ITPR2, ITPRID2, KLHL18, LONRF2, LRP8, LRRC55, MICOS13, NPR1, OSBPL1A, PAQR7, PCDH9, PPIB, PRDM5, REG3G, ROCK2, RPRD1A, SAMHD1, SELENOS, SIRT1, SLC39A5, SMARCA5, SNX9, SOX11, SPARC, SREBF2, TNNT3, UBE2H, UBE2I, UCN, ZC3H14

Column: NIHMS1554664-supplement-Sup_DataSet_5.xlsx-GO_MDD-Unnamed_87
Caption: top of the list by performing an incremental enrichment analysis (Methods, see Supplementary Data 4–**5**)  Supplementary Data 5 Gene ontologies of brain disorder risk genes based on cMAGMA
Genes (51): AP1G2, BNIP3, BNIP3L, CALY, CHEK2, CLDN1, CLIC4, CNGA4, CR1, DMRTA2, DNAH3, DNAJB1, E2F1, FLT3LG, GCDH, HDGFL2, HKDC1, IGFN1, IL5, ITGA2, JAK2, KLHL24, LRP1, MAPK7, MKKS, MYO5A, NCOA2, NOTCH1, NPC1, NR4A2, PDE4B, PDIA3, PIWIL4, PTPRM, RAB11FIP5, RBP4, RHCG, RNF149, RNF34, ROBO2, RPL11, SAMHD1, SH3GL1, SHROOM3, STOX1, THBS4, TNNI2, TRIM36, TUFM, ZFP91, ZNF540

Column: NIHMS1554664-supplement-Sup_DataSet_5.xlsx-GO_MDD-Unnamed_88
Caption: top of the list by performing an incremental enrichment analysis (Methods, see Supplementary Data 4–**5**)  Supplementary Data 5 Gene ontologies of brain disorder risk genes based on cMAGMA
Genes (50): ABL1, ACVR1C, AHCY, APP, ARRB2, BPHL, CEP57, CFI, CFL2, CHMP2A, CIB1, DMPK, DYNC1I1, E2F1, EIF2AK3, EIF2S1, EIF3K, ETHE1, FAR1, FBXW12, FFAR2, FGF1, HABP4, HADH, HK1, JAKMIP1, KRT1, LMO4, LRFN4, MED8, MYOM3, OTX2, PCDHB13, PDE4B, PI4KA, PITPNM2, POU2F1, PRKCI, PUM1, SIAH1, SLC26A5, TADA2B, TIMM22, TMC1, TMEM108, TRPC4, TRUB2, USP19, WNT5A, ZEB1

Column: NIHMS1554664-supplement-Sup_DataSet_5.xlsx-GO_MDD-Unnamed_89
Caption: top of the list by performing an incremental enrichment analysis (Methods, see Supplementary Data 4–**5**)  Supplementary Data 5 Gene ontologies of brain disorder risk genes based on cMAGMA
Genes (52): ABL2, AGO4, AHCY, ANAPC10, ATP1B1, AUP1, BDP1, CBX2, CDHR4, CLDN19, COMMD1, DGKQ, DMXL1, DNAI3, DNASE1, DSPP, EDEM1, EIF2S3B, ERBB2, FBP2, FZR1, HCN2, HTR2A, ID2, INTS3, KCNJ11, LEO1, MAML1, MGARP, NEIL2, NR1D1, NRN1, PBK, PDCD10, PELI1, PHKG2, PITPNM3, PMPCB, PPP3CA, PRKN, RBM4, SCN3B, SLIT2, SPTBN2, SRR, STRBP, SZT2, TBC1D5, TMEM102, TRPM1, VMA12, ZFYVE19

Column: NIHMS1554664-supplement-Sup_DataSet_5.xlsx-GO_MDD-Unnamed_90
Caption: top of the list by performing an incremental enrichment analysis (Methods, see Supplementary Data 4–**5**)  Supplementary Data 5 Gene ontologies of brain disorder risk genes based on cMAGMA
Genes (52): ADPGK, ATF2, ATP1B1, B4GAT1, BMP2, BMP6, CCSAP, CDADC1, CFHR1, CLOCK, CYP39A1, DCAF17, DDO, DNAJB2, ECI1, EIF2B5, EIF3C, ENDOG, EXO1, FBXL22, FBXO22, HTR2A, KCNH1, KCTD13, KLHL22, LRRK2, MAPK7, MARCHF8, MICALL2, NDUFA13, OGDH, P2RX4, PCDH18, PDCD6, PDX1, PEA15, PLA2G4C, PSMC2, PURB, RBSN, RMDN3, SLC26A9, SMYD3, SOCS5, STEAP4, SYNE1, TPM3, TUBA1A, TYMS, WNT5A, ZC3H8, ZC3HC1

Column: NIHMS1554664-supplement-Sup_DataSet_5.xlsx-GO_MDD-Unnamed_91
Caption: top of the list by performing an incremental enrichment analysis (Methods, see Supplementary Data 4–**5**)  Supplementary Data 5 Gene ontologies of brain disorder risk genes based on cMAGMA
Genes (51): ACOT6, BDNF, BTRC, CACYBP, CAPRIN1, CD109, CDADC1, CLDN3, CTNNB1, EGFR, EIF4ENIF1, ESPNL, ESR1, FMN2, FZD9, HADHB, HK2, HTT, HYAL1, INS, KCNH3, KCNJ10, KIF26B, LDLR, LOXHD1, MAPK1, MARCHF5, MLYCD, MYH8, NCAPG2, NPFF, PER1, PGM2, PSMD2, PTCH1, PTGER4, PTPRT, SHMT1, SIN3A, SIX2, SLC4A10, SSBP1, STAR, SUMO1, TFB2M, TMEM108, TNPO2, TRMT10A, UGGT1, VPS25, ZFP36

Column: NIHMS1554664-supplement-Sup_DataSet_5.xlsx-GO_MDD-Unnamed_92
Caption: top of the list by performing an incremental enrichment analysis (Methods, see Supplementary Data 4–**5**)  Supplementary Data 5 Gene ontologies of brain disorder risk genes based on cMAGMA
Genes (50): AMOTL1, ANGPT2, AQP11, BLOC1S2, BRF1, CACNA1A, CACNB3, CAVIN4, CDH4, DDIT3, ERCC3, ERLIN2, FAT4, GSPT1, HIBADH, HK3, HPN, IL1A, ITGA9, KCNMB4, KIF15, KIF5A, KLHL30, LIN28B, MCPH1, MLYCD, MYH15, NHP2, NODAL, NUDT19, PAN2, PARK7, POLR2A, PPRC1, PUSL1, RNF185, RNF19B, SAA1, SCO1, SLC26A1, SOX7, TBC1D14, TCAF1, TOR1B, TPH1, TRAF3, WNT10B, WWP2, XBP1, ZC3H12D

Column: NIHMS1554664-supplement-Sup_DataSet_5.xlsx-GO_MDD-Unnamed_93
Caption: top of the list by performing an incremental enrichment analysis (Methods, see Supplementary Data 4–**5**)  Supplementary Data 5 Gene ontologies of brain disorder risk genes based on cMAGMA
Genes (50): ANGPTL8, ARIH2, CHRND, CYP11B2, DAG1, DNAJC2, DNALI1, DPYSL2, DZIP3, ESRRG, FARS2, FBXO2, GARS1, GSPT1, HMOX2, IL20RB, JAM3, KRT19, MYBPH, MYO1E, NEU3, NFIB, NRXN1, OPRD1, PCDHB11, PDCD11, PEX26, PFKL, PGAM1, POLR2H, RAMP2, RANGAP1, RYR2, SAMD4B, SLC26A1, SNCA, SOST, STAT1, TAF5L, TAGLN3, TCEA1, TOMM7, TOR1A, TSHZ2, UBE2V2, VAMP1, VLDLR, VPS4A, XDH, YWHAG

Column: NIHMS1554664-supplement-Sup_DataSet_5.xlsx-GO_MDD-Unnamed_94
Caption: top of the list by performing an incremental enrichment analysis (Methods, see Supplementary Data 4–**5**)  Supplementary Data 5 Gene ontologies of brain disorder risk genes based on cMAGMA
Genes (48): ACAD11, ANK2, ATP6V1D, BCL2A1, CALM1, CALR, CAMK2D, CDKAL1, CLMP, DAB2IP, DCLK1, DHX9, DPYSL5, DSEL, EIF3CL, EXT1, FADD, FBXO6, HMOX2, HNF4G, IDI2, ITGB4, KIF6, LONRF2, LRP5, MSH2, MTA2, MYADM, MYO10, MYO18B, NCOR2, NLRP6, NTRK2, PCDHGA1, PDCL3, PTCD1, QPRT, RAB39A, SCN2A, SIRT3, STX1A, SYNPO, TBL1XR1, TOMM20L, TRIM62, TRPM4, USP47, WNT9B

Column: NIHMS1554664-supplement-Sup_DataSet_5.xlsx-GO_MDD-Unnamed_95
Caption: top of the list by performing an incremental enrichment analysis (Methods, see Supplementary Data 4–**5**)  Supplementary Data 5 Gene ontologies of brain disorder risk genes based on cMAGMA
Genes (49): AMACR, ARHGEF2, ATF2, AURKB, CALM1, CPEB1, CTNNB1, CXCL10, DERL1, DRD2, DYNC1I1, GHRHR, IQGAP2, KIF27, LGMN, LRRC55, MAD2L2, MAP3K1, MEX3D, MYBPC3, MYOZ2, NKD2, NUDT1, PCDHA9, PKIA, POP1, PPARG, PPID, PRKAA2, PSMC3, PTPN2, PTPRA, QPRT, RBM14, RC3H1, RHOT2, RNF34, RUNX1, SCN7A, SLC26A11, SLC26A7, SORT1, SOX2, TAF5, TBX6, TCF4, TM7SF2, TRPM2, VAMP2

Column: NIHMS1554664-supplement-Sup_DataSet_5.xlsx-GO_MDD-Unnamed_96
Caption: top of the list by performing an incremental enrichment analysis (Methods, see Supplementary Data 4–**5**)  Supplementary Data 5 Gene ontologies of brain disorder risk genes based on cMAGMA
Genes (47): AGL, BLNK, BLOC1S1, BORCS5, CAPN10, CKAP4, CRADD, CTH, DECR2, DRD2, EGFR, EIF3E, EIF4ENIF1, EIF6, FAF1, FEZ1, FHOD3, FKBP2, FTCD, GGPS1, KBTBD2, KLHL12, KRT84, METRNL, MRPL32, MUS81, NFE2L2, NOTCH2, NR4A2, NUDT1, OPA1, PCDHA8, PDCD11, PDCD6IP, PER2, PIRT, PMAIP1, POP1, PTCH1, SETD2, SLC8A3, SYNPO2, TAF1D, TLN1, TRPC6, UTS2R, ZNF431

Column: NIHMS1554664-supplement-Sup_DataSet_5.xlsx-GO_MDD-Unnamed_97
Caption: top of the list by performing an incremental enrichment analysis (Methods, see Supplementary Data 4–**5**)  Supplementary Data 5 Gene ontologies of brain disorder risk genes based on cMAGMA
Genes (47): CALHM2, CDC20, CDC5L, CEP135, DNAJB5, EIF3E, EIF5AL1, EXT1, FLNB, FRMPD2, GBA1, GPS2, GRIK4, GSN, ID3, IL20, JUP, KIRREL3, KLRD1, LDLRAP1, LRRC70, LYN, MAP3K2, MCL1, MCMBP, MMS19, MPC2, NDEL1, PCDHA7, PGAM2, PRKN, PURA, PUS1, RAC1, RAP1A, RBPJ, RPS16, S100A9, SH3RF3, SLC26A7, SLC9A9, STX6, TMEM176B, TRIB3, TUT1, TWNK, UQCC3

Column: NIHMS1554664-supplement-Sup_DataSet_5.xlsx-GO_MDD-Unnamed_98
Caption: top of the list by performing an incremental enrichment analysis (Methods, see Supplementary Data 4–**5**)  Supplementary Data 5 Gene ontologies of brain disorder risk genes based on cMAGMA
Genes (46): ALDH1A1, APOA2, BIN1, CDK9, CHID1, CLASP2, CLDN20, CNNM2, CTH, DCTN2, DSP, EEF1G, ENSA, FHIT, FOS, FRZB, GCC2, HAX1, ITGAV, JAKMIP1, KIF7, KLF5, KLRC1, LGALS12, MED19, MIXL1, NCOA6, PCDHA5, PITRM1, RARG, RNF26, RPS16, RPS19, SCN2B, SLC35F6, SLC8A1, SLIT1, SPIN1, TAGLN, TCAP, THBS1, TNFSF4, TOP3A, TRPT1, UBE3D, ZFP36L1

Column: NIHMS1554664-supplement-Sup_DataSet_5.xlsx-GO_MDD-Unnamed_99
Caption: top of the list by performing an incremental enrichment analysis (Methods, see Supplementary Data 4–**5**)  Supplementary Data 5 Gene ontologies of brain disorder risk genes based on cMAGMA
Genes (45): AKAP6, AKT3, BMAL1, CKAP5, CYP4F2, DENND5B, ESRRA, FBP1, FBXL5, FEZF2, HCN4, HYI, KIF15, KY, LDB1, LIN7C, LRP4, LSS, MAP1A, MAPK3, NF2, NKX6-1, PAXBP1, PCDHA4, PELO, PPP2R1A, PREB, PROX1, RNF213, RPS19, RPS27A, RPS6, RTL10, SHARPIN, SHTN1, SIAH1, SIRT1, STXBP5L, SYNPO, TFAM, TMOD1, TNKS2, UTRN, WASHC4, YTHDF3

Column: NIHMS1554664-supplement-Sup_DataSet_5.xlsx-GO_MDD-Unnamed_100
Caption: top of the list by performing an incremental enrichment analysis (Methods, see Supplementary Data 4–**5**)  Supplementary Data 5 Gene ontologies of brain disorder risk genes based on cMAGMA
Genes (45): ACVR1B, ALOXE3, AQP3, ASZ1, ATP5MF, BARD1, CACNG7, CDH5, CLDN22, CRH, CTC1, CUEDC2, CYP4A11, DCC, DES, F3, FDPS, FOXH1, GCOM1, GRID2, HMGN2, HMGN3, JAK2, KIFC2, MAP9, NANOS3, NRGN, PCBP2, PCDHA2, PELI3, PGM2L1, POFUT2, PPIF, PPP2R1A, SEC31A, SLC26A5, SNAPC5, SNCA, SORT1, ST14, TRPC3, TSC2, TTN, UBE2B, VPS36

Column: NIHMS1554664-supplement-Sup_DataSet_5.xlsx-GO_MDD-Unnamed_101
Caption: top of the list by performing an incremental enrichment analysis (Methods, see Supplementary Data 4–**5**)  Supplementary Data 5 Gene ontologies of brain disorder risk genes based on cMAGMA
Genes (45): ABL1, ADARB1, ATP5PO, AURKB, C10orf71, C1QBP, CACNA1A, CACNG7, CELF3, CHP1, CISD2, CRYL1, CYP3A4, DAG1, DCAF4, DNASE2, EEF2K, EIF4EBP1, F2, FASLG, FBXL22, GPD1L, GTPBP4, IL6, KCTD13, KIF5C, KIF6, LAMB3, MYO1E, NR1D2, PARD6G, PCDHA1, PRMT6, PSMC2, RNASEL, RNF185, SLC22A8, STAM, SYBU, TMEM100, TNFAIP3, TOP1MT, TRIM54, USP3, WNT3A

Column: NIHMS1554664-supplement-Sup_DataSet_5.xlsx-GO_MDD-Unnamed_102
Caption: top of the list by performing an incremental enrichment analysis (Methods, see Supplementary Data 4–**5**)  Supplementary Data 5 Gene ontologies of brain disorder risk genes based on cMAGMA
Genes (44): ADIPOQ, AQP8, ARIH2, CACNA2D1, CASC3, CDH5, CNTNAP2, DNASE2, FDXR, FNTA, GLUD1, GPHRB, IGSF22, IL6, IQGAP1, KLHL29, MESP1, MRPL27, MYPN, NANOS2, NIPSNAP2, NR2F1, NRG1, NRP1, NUDT5, PLXNA4, PPIL6, PPP1R9A, RAD51B, RPL18A, SGK1, SLC22A9, SORL1, STRBP, SVIP, TENM3, TLR4, TMBIM6, TNFAIP3, TOP1, TRPM2, TXNRD1, WDR4, ZNF653

Column: NIHMS1554664-supplement-Sup_DataSet_5.xlsx-GO_MDD-Unnamed_103
Caption: top of the list by performing an incremental enrichment analysis (Methods, see Supplementary Data 4–**5**)  Supplementary Data 5 Gene ontologies of brain disorder risk genes based on cMAGMA
Genes (43): ADRA2A, AQP9, BNIP3, CACNG8, CEP295, CEP63, CTNNB1, CXADR, DYNLRB2, EMILIN1, GPD1, ITGB1BP1, KBTBD7, KCNE1, KLF4, LDB1, LRP5, LRP8, LRRC59, MACIR, MAPK15, MBD5, MBTPS1, NANOS1, NEXN, NR2C2, PCDHA13, PDE4C, PDIA2, PKD2, RNF41, RNF43, RPL18A, RPTOR, RRP1B, SIGMAR1, SLC4A5, STX1B, STYX, TAL1, TCF7L2, TMOD3, VPS37B

Column: NIHMS1554664-supplement-Sup_DataSet_5.xlsx-GO_MDD-Unnamed_104
Caption: top of the list by performing an incremental enrichment analysis (Methods, see Supplementary Data 4–**5**)  Supplementary Data 5 Gene ontologies of brain disorder risk genes based on cMAGMA
Genes (43): ANK3, ARPC5, BMPR2, C1QTNF12, CAV3, DAPK1, DDIT4, DRD2, GABARAP, GAPDHS, GDNF, GMNC, GPR132, GRB7, GRIA1, GRPEL1, HDGF, HDGFL3, HTR5A, KCNA10, KPNB1, LOXL4, LRRK2, MAPK1, MIGA2, NFIA, NRXN1, P4HB, PCDHGC3, PDE4C, PGF, POLR2A, PPP3CA, PRKAA2, RAP2B, SENP3, SPOP, TAF8, TRIM32, UBA7, VPS53, WWP2, ZNF106

Column: NIHMS1554664-supplement-Sup_DataSet_5.xlsx-GO_MDD-Unnamed_105
Caption: top of the list by performing an incremental enrichment analysis (Methods, see Supplementary Data 4–**5**)  Supplementary Data 5 Gene ontologies of brain disorder risk genes based on cMAGMA
Genes (43): AADAT, ATOH8, CA2, CLDN7, COL5A2, CREB3L4, DZIP3, FBXL7, GAPDHS, GLYCTK, GNAQ, GSK3A, HTR6, ITGAV, KBTBD3, KIF5B, MAEL, MAFG, MARVELD2, MLX, MXI1, MYO1A, MYOM3, NEUROD1, NEUROG1, PCDHGC5, PICK1, PMVK, PPIA, RAD21L1, RNF2, SGSM2, SIDT2, SLC8A1, SMAD6, TAFA3, TBPL2, TEK, TFB2M, TMCO1, TMOD4, UBC, YTHDF2

Column: NIHMS1554664-supplement-Sup_DataSet_5.xlsx-GO_MDD-Unnamed_106
Caption: top of the list by performing an incremental enrichment analysis (Methods, see Supplementary Data 4–**5**)  Supplementary Data 5 Gene ontologies of brain disorder risk genes based on cMAGMA
Genes (42): ABCA1, ADRA2A, AP1B1, ARPC2, BBS7, CACNA1D, CASQ1, CLTC, DNAI2, DYRK3, EGR1, FFAR4, GIGYF2, GSK3A, HEYL, HSBP1, IGF2BP1, IGSF5, IL13, KCNH1, KCNJ16, KCNK4, KLHL7, LRRC59, MAPRE2, MSX2, MTTP, NEB, NR2C2AP, PBX1, PCDHGC4, PDHX, PDIA6, PUS10, QTRT2, RIPK2, RNF103, RPE, SLC9A8, SMG9, STAT3, ZNRF3

Column: NIHMS1554664-supplement-Sup_DataSet_5.xlsx-GO_MDD-Unnamed_107
Caption: top of the list by performing an incremental enrichment analysis (Methods, see Supplementary Data 4–**5**)  Supplementary Data 5 Gene ontologies of brain disorder risk genes based on cMAGMA
Genes (40): ACSL1, BCR, BTG2, CLDN5, DCAF10, DCAF13, DGKI, DISP1, DNAH12, DYNC1H1, ELP6, ERO1A, FHL3, GPR84, HAX1, ITPR1, KCNN3, KCTD7, KIFC2, LIPC, MVB12A, NDUFS8, NEFH, PCDHAC2, PGM2, PTK2B, RACK1, RXRA, SFRP1, SLC8A1, SMG9, SPTA1, TMEM97, TNFSF18, TPM3, TRAIP, UBXN4, WDFY2, ZC3HAV1, ZEB2

Column: NIHMS1554664-supplement-Sup_DataSet_5.xlsx-GO_MDD-Unnamed_108
Caption: top of the list by performing an incremental enrichment analysis (Methods, see Supplementary Data 4–**5**)  Supplementary Data 5 Gene ontologies of brain disorder risk genes based on cMAGMA
Genes (39): ACAA2, ACTA1, AKT2, BLM, CACNA1C, CCDC88B, CLDN6, COQ5, CXADR, DCXR, DENND5A, FKBP1C, GJA1, HCN3, HMGB1, HSPD1, ITGB7, JDP2, KCNB1, KLC2, LMX1A, NPPB, OGDH, PCDHAC1, POLR2H, PON3, PPARA, PSMC3, RNF11, SCN5A, SHROOM1, SNRPG, TAB1, TAF12, TINAGL1, TMEM33, TRIM71, UBOX5, WNT10B

Column: NIHMS1554664-supplement-Sup_DataSet_5.xlsx-GO_MDD-Unnamed_109
Caption: top of the list by performing an incremental enrichment analysis (Methods, see Supplementary Data 4–**5**)  Supplementary Data 5 Gene ontologies of brain disorder risk genes based on cMAGMA
Genes (39): ADGRB2, ANG, ARF1, ATP5F1B, BBS4, BCL2L11, CLDN24, CLU, CNGA3, CNR2, DCTN1, DCTN2, ESRRG, GLB1, HIF1A, HSPB1, IGF1R, KCNE2, MICALL2, MTCL1, MVD, NOLC1, PCDHA11, PDE4B, PEX13, POLR2D, PRKN, PROM2, REG3A, RHBDD1, SAMTOR, SLC25A4, SLITRK6, SNX27, SULT1E1, TGFB1, TOP1, WWP1, ZC3HAV1

Column: NIHMS1554664-supplement-Sup_DataSet_5.xlsx-GO_MDD-Unnamed_110
Caption: top of the list by performing an incremental enrichment analysis (Methods, see Supplementary Data 4–**5**)  Supplementary Data 5 Gene ontologies of brain disorder risk genes based on cMAGMA
Genes (39): ACSS3, AHNAK2, APBB1, APOD, ATP1A3, AURKB, CEBPB, CEP43, CFL2, CPEB1, CYP3A5, DCAF13, DIS3L2, G6PC2, GHSR, GJD2, KBTBD4, KIF5B, KLHDC8B, MAGI2, NEUROD1, NTRK3, OGDH, PCDHA10, PFKFB3, PSEN2, PTCH1, RAB13, RNF175, RNF2, RPEL1, SCN1A, SLC2A9, SLC7A7, SOAT2, TCF4, TCL1A, TGFB1I1, TOMM70
